Paper: PMC10989681
Source: Rummagene, which extracts columns of genes from supplementary tables. Genes are given as human symbols even where the study used another organism, and not in the table's order.

Column: fimmu-15-1334772.nxml-Table_1-Abbreviation
Genes (25): CCL2, CCL27, CCL5, CCL7, CSF1, CSF3, CXCL10, CXCL9, HGF, IL10, IL13, IL17A, IL18, IL1RN, IL2, IL4, IL5, IL6, IL7, IL9, KITLG, MIF, PAEP, TNFSF10, VEGFA

Column: Table_1.xlsx-Sheet1-Inflammatory_cytokines; Table_2.xlsx-Sheet1-Inflammatory_cytokines; Table_3.xlsx-Sheet1-Inflammatory_cytokines; Table_4.xlsx-Sheet1-Inflammatory_cytokines
Genes (22): CCL2, CCL27, CCL5, CCL7, CSF1, CSF3, CXCL9, HGF, IL10, IL13, IL17A, IL18, IL2, IL4, IL5, IL6, IL7, IL9, KITLG, MIF, TNFSF10, VEGFA
